Paper: PMC12070873
Source: Rummagene, which extracts columns of genes from supplementary tables. Genes are given as human symbols even where the study used another organism, and not in the table's order.

Column: animals-15-01345.nxml-Table_3-Gene_Name
Genes (12): ARF4 HBB CYP1A1 PNPLA3 APOA4 HBM ASIC1 CA3 TCN1 GALP SPATA22 KCNH7

Column: animals-15-01345.nxml-Table_4-Gene_Name
Genes (16): AQP7 ADTRP FGFBP1 FEV GRM8 ITGB1BP2 NTS CDH8 RTL4 SDSL FAT2 MRO AIRE IFNA1 KCTD8 PTPRQ

Column: animals-15-01345.nxml-Table_5-Name
Genes (44): COX7A2 FABP1 REEP6 ABHD5 UBE2D3 COX5B GSTA1 PSMB6 CDHR2 SLIRP ARL1 RTCB APOC3 HMOX1 CFL1 APOA4 HBB S100A11 APOA1 COX7C SDSL MIF CYCS FKBP1A FABP2 ATP5PO DAO ATP5F1E ARF4 OAT H2AZ1 LDHB PGK1 NNMT STARD4 ASS1 SLC5A1 RBP2 ATP5MC1 COXFA4 TPI1 COX6C NQO1 ATOX1
